Source: Rummagene, which extracts columns of genes from supplementary tables. Genes are given as human symbols even where the study used another organism, and not in the table's order.

Genes (16): CASP3, CXCL10, FAS, IDO1, IFIT1, IFNB1, IFNG, IL10, IL1B, IL6, ISG15, MDM2, MX1, RSAD2, TNF, TP53
Column: e00385-17.nxml--Gene
Caption: the uninfected controls, and this was observed in response to G18 and not AF2122 (**Table 2**)  Summary of RT-qPCR results quantifying the expression of genes during M. bovis infection of bMDMa2 hTP53CASP3FASMDM2IFNB1IL-6IFNB3IFNACXCL10IFIT1ISG15MX1OAS1YRSAD2IFNGIDO1IL1BIL-10TNF

Genes (1436): A2M, ABCA10, ABCA13, ABCA6, ABCA9, ABCC3, ABCC4, ABCC5, ABCG2, ABHD13, ABHD15, ABHD2, ABI3, ABI3BP, ABTB2, ACAN, ACE, ACOD1, ACP5, ACSL1, ACSL4, ACSL5, ACSL6, ADAMTS13, ADAMTS4, ADAMTS5, ADAMTS8, ADAMTSL4, ADAP1, ADAP2, ADAR, ADCY5, ADCY7, ADGRF5, ADH6, ADM, ADORA2A, ADORA3, ADRB1, AGFG2, AGMAT, AGO2, AGRN, AIDA, AKAP6, AKAP7, AKIRIN2, ALAS1, ALCAM, ALOX5, ALPL, AMER1, AMPD3, ANGPTL2, ANKH, ANKRD12, ANKRD22, ANKRD33B, ANKS1A, ANLN, ANP32A, ANXA3, ANXA8L1, AOAH, AP4S1, APAF1, APCDD1, APOA1, APOBEC3A, APOBR, APOE, APOLD1, AQP1, AQP9, ARAP2, ARAP3, ARFGEF3, ARG2, ARHGAP10, ARHGAP18, ARHGAP20, ARHGAP22, ARHGAP25, ARHGAP26, ARHGAP28, ARHGAP30, ARHGAP35, ARHGAP6, ARHGAP9, ARHGEF10L, ARHGEF11, ARHGEF3, ARID1A, ARID3A, ARID5A, ARL5B, ARMCX6, ARRB1, ARRDC3, ARRDC4, ARVCF, ASPA, ASPM, ASPN, ATAD1, ATF3, ATF6, ATF7, ATG4D, ATP13A3, ATP13A4, ATP1A1, ATP2A3, ATP6V1G1, ATXN7, AUTS2, AVIL, AXDND1, B2M, B3GALT2, B3GNT2, B3GNT5, B3GNT7, B4GALT5, BACE2, BAIAP2, BATF, BATF2, BATF3, BAZ1A, BCAR3, BCL2A1, BCL3, BEST1, BFAR, BHLHE41, BICRAL, BIN1, BIRC3, BLZF1, BMAL2, BST2, BTG1, BTG2, BTG3, BTK, C1QB, C1QTNF3, C1R, C1RL, C1S, C2, C2CD4B, CA12, CA4, CA8, CALCOCO2, CALHM6, CAMK1G, CAMK2G, CAPN3, CAPS, CARD11, CARD14, CARD9, CASP3, CASP4, CASP7, CASP8, CASR, CBFA2T3, CBL, CBX2, CCBE1, CCDC117, CCDC152, CCDC88C, CCL2, CCL20, CCL22, CCL24, CCL3, CCL4, CCL5, CCL8, CCNA2, CCNG2, CCR2, CCR6, CCR7, CCRL2, CD1E, CD244, CD274, CD33, CD38, CD4, CD40, CD44, CD47, CD48, CD72, CD80, CD82, CD83, CDA, CDC20, CDC37L1, CDC40, CDC42EP2, CDC42EP4, CDCA3, CDCP1, CDH3, CDK17, CDKN1A, CDKN2AIP, CDKN2B, CDKN2D, CDO1, CDR2L, CDT1, CEBPE, CEMIP, CEMIP2, CEP19, CEP250, CEP83, CEP85, CERS1, CFI, CFLAR, CGAS, CHD7, CHI3L2, CHST2, CIITA, CISH, CITED2, CKAP2L, CKB, CLCN4, CLCN6, CLDN1, CLDND1, CLEC10A, CLEC1A, CLEC4E, CLEC5A, CLEC6A, CLN8, CLSPN, CMKLR1, CMPK2, CNN3, CNTFR, COL11A1, COQ10B, COQ8A, COX6A2, COX7A1, CPEB1, CPEB3, CPOX, CRAMP1, CREB1, CROCC, CSF1R, CSF2, CSF2RB, CSF3, CSGALNACT1, CSPG4, CSRNP1, CTLA4, CTNS, CTSC, CX3CR1, CXADR, CXCL10, CXCL13, CXCL16, CXCL2, CXCL3, CXCL6, CXCL8, CXCL9, CXXC5, CYP1A1, CYP1B1, CYP24A1, CYP27B1, CYP2S1, CYP2U1, CYP7B1, CYRIA, CYTH4, DAB2, DAPP1, DAXX, DBP, DCBLD2, DCLK2, DCSTAMP, DDIT4, DEF6, DEFB1, DENND11, DENND1C, DENND2D, DENND3, DENND4B, DEPDC7, DES, DIAPH3, DIXDC1, DLGAP5, DMPK, DMXL2, DNAH9, DNAJA1, DNASE1L3, DNM1, DOCK5, DOK2, DOP1B, DPF3, DRAM1, DRC10, DTNB, DTX3L, DUSP1, DUSP11, DUSP16, DUSP2, DUSP4, DUSP5, DUSP7, DYNLT2B, DYRK1B, EBI3, ECE1, ECM1, EDN1, EEF1AKMT3, EEFSEC, EFCAB3, EFEMP1, EFNB2, EGLN3, EGR4, EHF, EHHADH, EHMT2, EIF2AK2, ELFN1, ELN, ELOVL5, EMILIN2, EMP1, ENC1, ENPP1, EPAS1, EPB41, EPB41L2, EPHB3, EPHX1, EPHX2, EPOR, EPSTI1, EREG, ERO1A, ERRFI1, ESCO2, ESM1, ETF1, ETS2, ETV3, ETV3L, EXOC5, EZH1, EZH2, F11, F3, F5, FABP3, FABP4, FABP9, FADS1, FADS2, FAM107B, FAM111B, FAM117A, FAM167A, FAM167B, FAM20C, FAM234B, FAM3B, FAM78A, FAM8A1, FANCA, FAS, FBP1, FBXL3, FBXO30, FBXO32, FBXO33, FCGR3A, FCRL1, FER1L5, FES, FGD2, FGD4, FGF12, FGF18, FGF7, FGL1, FGL2, FHL1, FHL3, FHOD1, FLCN, FLI1, FLT1, FMNL2, FMNL3, FMR1, FNBP1, FOS, FOSL1, FOXF1, FOXRED2, FOXS1, FRMD4B, FRY, FUNDC1, FURIN, FXYD6, FZD4, FZD5, FZD8, GADD45B, GAL3ST4, GAPT, GAS2L3, GAS7, GBP5, GBP7, GCH1, GCLC, GCNT1, GCNT2, GDPD1, GEM, GEN1, GFPT2, GFRA2, GGT5, GJB2, GLDN, GLIS3, GLRX5, GLUL, GMCL1, GNG5, GOLGA7, GPBP1, GPD1L, GPD2, GPR183, GPR35, GPR84, GPRC5C, GPX3, GRAMD1C, GRAP, GRAP2, GREB1, GRK2, GSAP, GSDMD, GSDME, GSE1, GTF2B, GTF2H1, GTF3C4, GTPBP1, GYPC, H1-10, H1-3, H3-3A, H6PD, HACE1, HAPLN4, HBEGF, HCK, HCRTR1, HDAC5, HDAC6, HDAC9, HDHD3, HERC5, HERC6, HES4, HEYL, HGF, HHEX, HIC1, HIF1A, HIP1, HIRIP3, HIVEP1, HIVEP2, HK1, HK3, HKDC1, HLA-DMA, HMGCR, HMGCS1, HMMR, HMOX2, HNMT, HP, HPGD, HPSE, HRH2, HS3ST1, HS6ST1, HSD11B1, HSD3B7, HTR2A, HTR3E, HYAL1, ICAM1, ICAM4, ICAM5, ID1, ID2, IDO1, IER2, IER3, IER5, IFI27, IFI35, IFIH1, IFIT1, IFIT2, IFIT3, IFIT5, IFNAR2, IFNGR1, IFNLR1, IFRD1, IFT38, IFT57, IGF1, IGFBP3, IGSF9B, IL10, IL12A, IL12B, IL15, IL18BP, IL18R1, IL1A, IL1B, IL1R2, IL1RAP, IL1RN, IL23R, IL27, IL2RA, IL2RB, IL36A, IL36G, IL4R, IL6, IL7R, INPP4B, INPP5D, INSIG1, IPCEF1, IPMK, IQGAP2, IRAG2, IRAK2, IRAK3, IRF1, IRF2BPL, IRF8, ISG15, ISG20, ITGA11, ITGA6, ITGA9, ITGAV, ITGB6, ITGB8, ITPKA, ITPRIPL2, IVNS1ABP, JADE1, JADE2, JAG1, JAK2, JAM3, JAML, JUNB, KANK1, KANK2, KBTBD6, KCNC1, KCNE3, KCNIP2, KCNJ15, KCNJ2, KCNN4, KCNT1, KCP, KDM2A, KDM2B, KDM7A, KDR, KIAA0513, KIF15, KIF23, KLF5, KLHL24, KLHL3, KLHL8, KLRG1, KMO, KMT2A, KMT5C, KSR1, KTN1, KYNU, L3MBTL3, LAIR1, LAMA2, LAMA5, LAMP3, LAT, LCP1, LDB2, LDHA, LDLR, LEKR1, LFNG, LGALS3, LIF, LIMCH1, LIPK, LLGL2, LMCD1, LMTK1, LNPEP, LPAR2, LPAR3, LPAR5, LPAR6, LPL, LPXN, LRCH1, LRP5, LRRC31, LRRC36, LRRC45, LRRC71, LRRK2, LVRN, LY75, LYL1, LYN, LYPD1, LYPD3, LYPD5, LYPLAL1, LYZ, LZTS1, MAD2L2, MAFF, MAGEF1, MAML3, MAN1C1, MANF, MAP3K1, MAP3K5, MAP3K8, MAP3K9, MAPK13, MAPK14, MARCHF1, MARCHF3, MARCKSL1, MAST1, MATK, MATN2, MB21D2, MBNL3, MBOAT1, MBP, MCF2L, MCM3, MCTP1, MDFI, MDM2, MDM4, MED13, MED30, MEF2C, MEGF10, MELTF, MERTK, METTL13, MFNG, MGA, MGLL, MGP, MIER1, MINK1, MLXIPL, MLYCD, MMP1, MMP25, MMRN2, MNT, MOB3C, MOCOS, MON1B, MORC3, MOV10, MS4A7, MS4A8, MST1R, MT1A, MT1E, MT2A, MTCL1, MTCL2, MTHFD2, MTMR11, MTUS2, MVD, MX1, MX2, MXD1, MXRA5, MXRA8, MYBPC3, MYH14, MYLIP, MYO1F, MYO1G, MYO5C, MYO7A, N4BP1, NAAA, NAB1, NAB2, NABP1, NAGK, NAIP, NAMPT, NCAPH, NCBP1, NCEH1, NCF1, NCKAP5L, NECTIN1, NECTIN2, NEDD4, NEDD4L, NEU3, NFAT5, NFATC1, NFATC2, NFATC3, NFE2, NFE2L2, NFIL3, NFKB1, NFKB2, NFKBIA, NFKBIB, NFKBID, NFKBIE, NFKBIZ, NHSL1, NHSL3, NIBAN1, NISCH, NKD1, NLK, NLRC4, NLRC5, NLRP1, NLRP12, NLRP3, NLRX1, NMB, NMI, NOCT, NOS2, NOSTRIN, NOTCH1, NPEPPS, NPHP4, NR2F6, NR3C1, NR4A1, NR4A2, NR4A3, NRDC, NRG1, NRN1, NRROS, NSMCE2, NSUN6, NTNG2, NUB1, NUDT9, NUF2, NUP98, NUPR1, NXPE4, NXPH3, NXT2, NYAP2, NYNRIN, OAS2, OBSL1, OCLN, OGFRL1, OGN, OLFML2B, OLR1, ONECUT2, OPTN, ORAI1, OSBPL3, OTUD4, P2RY11, P2RY12, P2RY13, P3H2, P4HA3, PACC1, PACSIN2, PADI2, PADI4, PAFAH2, PAG1, PALD1, PALM2AKAP2, PAPPA, PAQR4, PARM1, PARP10, PARP11, PARP12, PARP14, PARP9, PAX8, PBX4, PCDH12, PCDH18, PCDH7, PCGF5, PCP4L1, PDCD1LG2, PDCD4, PDE12, PDE1B, PDE2A, PDE4B, PDK4, PDLIM2, PDPN, PDXP, PECAM1, PELI1, PELP1, PER1, PF4, PGBD5, PGM2, PGM2L1, PHACTR2, PHOSPHO1, PIK3AP1, PIK3C2B, PIK3CD, PIK3IP1, PIK3R5, PIK3R6, PILRA, PIM1, PIR, PITHD1, PKMYT1, PLA1A, PLA2G4A, PLAGL2, PLCB2, PLCB4, PLCG1, PLCL1, PLCXD2, PLEK, PLEKHA3, PLEKHA4, PLEKHF1, PLEKHG1, PLEKHG4, PLEKHH1, PLEKHH3, PLK1, PLK2, PLSCR1, PLSCR4, PLXDC1, PLXNA1, PLXNA4, PLXNC1, PLXND1, PMEPA1, PML, PNPLA6, PNPT1, POC1B, POLB, POLR1F, PPA1, PPARG, PPARGC1A, PPBP, PPFIBP2, PPP1R11, PPP1R15A, PPP1R15B, PPP1R37, PPP1R3C, PPP2R2C, PPP2R3C, PPTC7, PRDM1, PREX1, PRICKLE3, PRKAR2B, PRKX, PRNP, PROCR, PROKR1, PROKR2, PRPSAP2, PRR11, PRR12, PRSS23, PRSS54, PSMA6, PSMB10, PSMB9, PSME2, PSTPIP1, PSTPIP2, PTGDR, PTGER4, PTGES, PTGFR, PTGIR, PTGS2, PTPN1, PTPN12, PTPN13, PTPRB, PTPRO, PTX3, PWWP2B, PXDC1, PYROXD1, PYROXD2, RAB11FIP5, RAB30, RAB37, RAB3IL1, RAB42, RAB8B, RAB9A, RABGEF1, RAI14, RALGDS, RALGPS2, RAMP3, RAP1B, RAP2A, RAPGEF1, RAPGEF3, RAPGEF4, RASA2, RASA3, RASAL3, RASD2, RASGEF1A, RASGEF1B, RASGRP3, RASSF1, RASSF2, RASSF3, RASSF4, RASSF5, RBBP6, RBM38, RBM43, RBM47, RCAN1, RCAN3, RCC2, RCSD1, RECQL, REL, RELB, RELL1, RERE, RETN, RFK, RGS1, RGS14, RGS16, RGS19, RGS20, RHOBTB1, RHOBTB2, RHOH, RIC1, RICTOR, RIGI, RILPL2, RIMKLA, RIPK2, RIPOR3, RMDN3, RNASE6, RND1, RNF114, RNF122, RNF13, RNF157, RNF169, RNF19A, RNF19B, RNF213, RNF41, ROR1, RPP25, RRAS2, RRM2, RSAD2, RSPRY1, RTEL1, RTP4, RUBCNL, RUNX2, RUSC2, RXRA, S100A12, S100A8, S100A9, S1PR1, S1PR3, SAA1, SAA2, SACK1G, SACS, SAMD9, SAMHD1, SAMSN1, SASH3, SAT2, SBNO2, SBSN, SCAMP5, SCARA3, SCARA5, SCN4B, SCNN1D, SDC4, SDS, SDSL, SEC14L2, SEC22B, SELL, SELP, SELPLG, SEMA3A, SEMA6A, SEMA7A, SERAC1, SERINC2, SERPINB1, SERPINB2, SERPINB9, SERTAD2, SESN1, SESN2, SESN3, SETBP1, SETDB2, SFRP4, SGCA, SGK1, SGMS2, SGSH, SGSM1, SH2D4A, SH3BP1, SH3PXD2B, SHCBP1, SHPK, SHTN1, SIPA1, SLA, SLAMF1, SLAMF7, SLAMF8, SLC11A2, SLC12A7, SLC13A3, SLC16A7, SLC1A2, SLC25A28, SLC26A11, SLC26A2, SLC28A3, SLC29A2, SLC2A1, SLC2A3, SLC2A5, SLC2A6, SLC2A8, SLC36A1, SLC38A12, SLC39A14, SLC39A2, SLC39A8, SLC40A1, SLC43A3, SLC44A3, SLC46A1, SLC46A2, SLC46A3, SLC48A1, SLC49A3, SLC6A6, SLC7A1, SLC7A8, SLCO2B1, SLCO4A1, SLFN11, SMC4, SMG1, SMNDC1, SMOC1, SMPD3, SMPDL3A, SMTNL2, SMYD4, SNAP25, SNCAIP, SNN, SNX10, SNX27, SNX29, SOAT1, SOCS1, SOCS2, SOCS3, SOD2, SORBS2, SORBS3, SP140, SP140L, SP7, SPATA25, SPATA7, SPHK1, SPIC, SPIRE2, SPNS1, SPNS2, SPRY2, SPRY3, SPRY4, SPSB1, SPTBN4, SPTSSA, SQLE, SQSTM1, SREBF1, SSBP3, SSBP4, SSH1, ST6GALNAC2, STAB1, STAC3, STAR, STARD8, STAT1, STAT3, STAT5A, STEAP2, STING1, STK11IP, STK17B, STOML3, STON2, STOX1, STRA8, STX11, STX1A, STX4, SUSD1, SUSD2, SUSD3, SUSD5, SUSD6, SYNDIG1L, SYNE2, SYS1, TAB2, TAMALIN, TAP1, TARS1, TATDN2, TAX1BP1, TBC1D1, TBC1D2, TBC1D2B, TBC1D8, TBC1D9, TBK1, TC2N, TCHHL1, TCP11L1, TDRD7, TEK, TENT5B, TES, TET2, TET3, TFEC, TFPI2, TFRC, TGFB2, TGFBI, TGFBR2, TGIF1, TGM1, TGM3, THAP11, THBD, THBS2, TIAM1, TICAM1, TIFA, TIFAB, TIMP1, TIMP4, TINAGL1, TIPE1, TIPE2, TJP3, TLE3, TLNRD1, TLR2, TLR7, TLR8, TM4SF1, TMBIM1, TMBIM4, TMEM100, TMEM106C, TMEM131L, TMEM143, TMEM144, TMEM150B, TMEM158, TMEM184C, TMEM187, TMEM201, TMEM37, TMEM41B, TMEM45A, TMEM88, TNC, TNF, TNFAIP3, TNFAIP6, TNFAIP8, TNFRSF18, TNFRSF6B, TNFSF10, TNFSF13B, TNFSF15, TNFSF8, TNIP1, TNN, TNRC18, TNS1, TOB1, TOMM40, TOP1, TOR1AIP2, TOR2A, TOX4, TPCN1, TRAF1, TRAF2, TRAF3IP2, TRAF3IP3, TRANK1, TREM2, TREML1, TREML2, TRERF1, TRIM21, TRIM25, TRIM31, TRIM36, TRIM38, TRIM45, TRIM5, TRIM7, TRIM8, TRIP10, TRPC6, TRPM2, TRPM6, TSFM, TSPAN13, TSPO, TSPYL4, TSSK3, TTC39A, TTC39C, TTC7A, TTLL4, TTN, TTR, TUBB1, TUBB2A, TXNL1, TXNRD1, TYK2, UAP1, UBA7, UBAP1, UBE2B, UBE2J1, UBE2J2, UBE2L6, UBL3, UBN2, UBXN7, UGCG, UNC119, UPB1, USF3, USHBP1, USP12, USP15, USP18, USP25, USP36, UVSSA, VAV3, VCAM1, VCPIP1, VEPH1, VLDLR, VMAC, VNN1, VPS37A, VPS4B, VSIG4, VWF, WARS1, WDR7, WDR81, WDR86, WNT5A, WSCD2, WTAP, XAF1, XDH, XKR8, XRN2, XYLT2, YPEL3, YRDC, ZBP1, ZBTB10, ZBTB38, ZBTB44, ZBTB49, ZBTB6, ZC3H12A, ZC3HAV1, ZCCHC14, ZCWPW1, ZFAND6, ZFP36, ZFYVE21, ZHX2, ZMIZ2, ZMYM3, ZMYND15, ZNF10, ZNF12, ZNF283, ZNF300, ZNF350, ZNF362, ZNF395, ZNF48, ZNF570, ZNF575, ZNF605, ZNF606, ZNF652, ZNF740, ZNFX1, ZNRF1, ZSCAN10, ZSWIM1, ZSWIM4
Column: IAI.00385-17_zii999092314sd2.xlsx-AF2122-Unnamed_1
Caption: Supplemental material

Genes (979): A2M, ABAT, ABCA10, ABCA6, ABCA9, ABCC3, ABCC4, ABCC5, ABCD1, ABHD13, ABI3, ABI3BP, ABTB2, ACOD1, ACSL1, ACSL4, ACSL5, ACSL6, ADAMTS4, ADAMTS5, ADAMTS8, ADAMTSL4, ADAP2, ADCY5, ADM, ADORA2A, ADORA3, ADRB1, ADRB2, AGMAT, AGRN, AK4, AKAP5, AKIRIN2, ALAS1, ALCAM, ALDH1A3, ALPL, AMIGO1, ANGPT4, ANKH, ANKLE1, ANKRD22, ANKRD33B, ANXA3, ANXA8L1, AOAH, AP1B1, AP4S1, APBA1, APOBEC3A, APOBR, AQP1, AQP9, ARG2, ARHGAP18, ARHGAP22, ARHGAP25, ARHGAP26, ARHGAP31, ARHGAP35, ARHGAP6, ARHGEF10L, ARHGEF11, ARID3A, ARMCX6, ARRB1, ARRDC3, ARVCF, ASPA, ASPN, ATF3, ATF6, ATP10A, ATP13A3, ATP13A4, ATP1A1, ATP2A3, ATP6V0D2, AUTS2, AVIL, B3GALT2, B4GALT5, BACE2, BAIAP2, BATF, BATF3, BAZ1A, BCL2A1, BCL3, BHLHE41, BIN1, BIRC3, BLNK, BMF, BST2, BTG1, BTG2, BTG3, BTK, C1R, C1S, C2, CA12, CA8, CALHM6, CAMK1G, CAPS, CARD14, CARD9, CASP4, CASP8, CASR, CCBE1, CCDC88C, CCL2, CCL20, CCL22, CCL3, CCL4, CCL5, CCL8, CCNA2, CCRL2, CD1E, CD274, CD33, CD38, CD40, CD44, CD47, CD72, CD80, CD82, CD83, CDA, CDC42EP2, CDC42EP4, CDCP1, CDH10, CDH3, CDK17, CDKN2B, CDKN2D, CDO1, CEMIP2, CENPV, CEP83, CFI, CFLAR, CFP, CH25H, CHI3L2, CHST2, CHST3, CIITA, CISH, CITED2, CKB, CLDN1, CLEC10A, CLEC1A, CLEC4D, CLEC4E, CLN8, CMKLR1, CMPK2, CNPY3, CNTFR, COQ10B, COQ8A, CPEB1, CPM, CRYL1, CSF2, CSF2RA, CSF3, CSRNP2, CTH, CTLA4, CTNS, CX3CR1, CXCL10, CXCL13, CXCL16, CXCL2, CXCL3, CXCL6, CXCL8, CXCR2, CXXC5, CYP24A1, CYP27B1, CYP2S1, CYP2U1, CYRIA, DAB2, DAPP1, DBP, DCSTAMP, DCXR, DDIT4, DEF6, DENND1C, DENND2D, DENND3, DEPDC7, DEPTOR, DHRS3, DIXDC1, DMXL2, DNAH9, DNASE1L3, DNM1, DTNB, DTX3L, DUSP16, DUSP2, DUSP4, DUSP5, DUSP7, DYNLT2B, EBI3, ECE1, ECM1, EDN1, EDNRB, EEF1AKMT3, EGR4, EHF, EHHADH, EIF2AK2, EMILIN2, EMP1, ENC1, ENPP1, ENTPD6, EPHB3, EPHX1, EPSTI1, EREG, ERO1A, ETS2, ETV3, ETV5, EVI2A, EVI2B, EZH2, F11, F3, F5, FABP4, FABP9, FADS2, FAM107B, FAM111B, FAM167A, FAM167B, FAM20C, FAM234B, FAM78A, FAM8A1, FANCA, FCGR3A, FER1L5, FES, FFAR2, FGD2, FGF7, FGR, FLI1, FLT1, FMNL3, FNBP1, FOS, FOSL1, FOXO1, FOXRED2, FSCN1, FUT8, FZD4, GABPB1, GADD45A, GADD45B, GAL3ST4, GAPT, GAS2L3, GAS7, GBP5, GBP7, GCH1, GCLC, GCNT2, GDA, GDPD1, GEN1, GFPT2, GFRA2, GFRA3, GGT5, GJB2, GK5, GLCCI1, GLDN, GLIS3, GLT1D1, GLUL, GNG5, GPD2, GPR31, GPR65, GPR84, GPX3, GRAMD1A, GRAP, GRAP2, GRB2, GREB1, GSAP, GSDME, GTF2B, GTF2H1, GYPC, H1-10, H3-3A, HBEGF, HCK, HCN4, HCRTR1, HDAC6, HDAC9, HDHD3, HERC5, HERC6, HEYL, HHEX, HIF1A, HIRIP3, HIVEP2, HK3, HKDC1, HMGCS1, HMOX2, HNMT, HP, HPSE, HRH2, HS3ST1, HSD11B1, HSD3B7, HTR2A, HVCN1, HYAL1, HYAL2, ICAM1, ICAM4, ICAM5, ID2, IDO1, IER2, IER3, IER5, IFFO1, IFI27, IFIH1, IFIT1, IFIT2, IFIT3, IFIT5, IFNAR2, IFNGR1, IFNLR1, IFT57, IGFBP3, IL10, IL12A, IL12B, IL15, IL18BP, IL1A, IL1B, IL1RAP, IL1RN, IL23R, IL27, IL2RB, IL36A, IL4R, IL6, IL7R, INPP5D, IPMK, IQGAP2, IRAG2, IRAK2, IRAK3, IRF1, IRF8, IRF9, ISG15, ITGA6, ITGA9, ITGB8, JAG1, JAK2, JAK3, JAML, JUNB, KANK1, KBTBD6, KCNC1, KCNIP2, KCNJ15, KCNJ2, KCNN4, KCNT1, KCTD12, KDM2B, KDR, KLF5, KLHL24, KLHL3, KLHL8, KMO, KSR1, KTN1, KYNU, L3MBTL3, LAIR1, LAMA2, LAT, LDB2, LDHA, LIF, LIG4, LIPK, LIPM, LMO2, LPAR3, LPAR5, LPAR6, LPL, LPXN, LRRC36, LRRC71, LVRN, LY75, LY9, LYL1, LYN, MAFF, MAGEF1, MAN1C1, MAP3K8, MAPK14, MARCHF1, MARCHF3, MARCKS, MARCKSL1, MATK, MB21D2, MBOAT1, MBP, MCF2L, MDFIC, MED7, MEF2C, MERTK, MFNG, MLYCD, MMP1, MMP13, MMP25, MMRN2, MNT, MOB3C, MOCOS, MON1B, MOV10, MS4A7, MS4A8, MT1A, MT1E, MT2A, MTHFD2, MTSS1, MVD, MX1, MX2, MXD1, MXRA5, MYBPC3, MYH14, MYLIP, MYO1F, MYO1G, MYO5C, N4BP1, N4BP3, NABP1, NAGK, NAIP, NAMPT, NCALD, NCBP1, NCEH1, NCF1, NCKAP5L, NCOA7, NECTIN1, NECTIN2, NEDD4, NEURL2, NFAT5, NFATC1, NFATC2, NFE2, NFE2L2, NFKB1, NFKB2, NFKBIA, NFKBIB, NFKBID, NFKBIE, NFKBIZ, NHSL3, NIBAN1, NIPA1, NKIRAS1, NLK, NLRC4, NLRC5, NLRP1, NLRP12, NLRP3, NLRX1, NMB, NMI, NOCT, NOS2, NPEPPS, NR2F6, NR3C1, NR4A1, NR4A2, NRG1, NRN1, NRROS, NRTN, NTNG2, NUB1, NUDT9, NUPR1, NXPE4, NXPH3, NYAP2, OAS2, OBSL1, OLFML2B, OLR1, OPTN, OSBPL3, P2RY12, P2RY13, PACC1, PADI2, PALD1, PARM1, PARP10, PARP14, PARP9, PCDH7, PCP4L1, PDCD4, PDE4B, PDK4, PDLIM2, PDPN, PDXP, PECAM1, PELI1, PELP1, PEX26, PF4, PFKFB4, PGBD5, PGM2, PGM2L1, PHACTR2, PHOSPHO1, PIK3AP1, PIK3C2B, PIK3CD, PIK3CG, PIK3IP1, PIK3R1, PIK3R5, PILRA, PIM1, PITHD1, PLA2G4A, PLAC8, PLAGL2, PLCB2, PLCG1, PLCL2, PLD1, PLEK, PLEKHG1, PLK2, PLSCR1, PLXDC1, PLXNA1, PLXNA4, PLXNC1, PMEPA1, PML, PMP22, PNMA1, PNPLA6, POLB, POLR1F, PPARG, PPBP, PPFIBP2, PPP1R11, PPP1R16B, PPP1R3C, PPP2R2C, PPP2R3C, PRDM1, PRICKLE3, PRKX, PRNP, PROCR, PROKR1, PROKR2, PRORP, PRPSAP2, PSEN2, PSMA6, PSMB10, PSMB9, PSME2, PSTPIP2, PTGDR, PTGES, PTGIR, PTGS2, PTPN1, PTPN12, PTPN13, PTPRO, PTX3, PWWP2B, PXDC1, PYROXD2, RAB11A, RAB11FIP5, RAB20, RAB30, RAB37, RAB42, RAB7B, RAB9A, RAI14, RALGDS, RALGPS2, RAMP3, RAPGEF2, RAPGEF3, RASA2, RASA3, RASD2, RASGEF1A, RASGEF1B, RASGRP1, RASGRP2, RASGRP3, RASSF4, RASSF5, RBM38, RBM43, RCAN1, RCSD1, RECQL, REL, RELB, RERE, RETN, RGCC, RGS1, RGS14, RGS16, RGS20, RHOBTB1, RHOBTB2, RHOH, RIC1, RIGI, RILPL2, RIPK2, RIPOR3, RNASE6, RND1, RNF122, RNF13, RNF138, RNF157, RNF19A, RNF19B, RNF213, RNF41, RNF43, RPA1, RPS6KA2, RRAS2, RSAD2, RSPRY1, RTP4, RUBCN, RUBCNL, S100A12, S100A8, S100A9, S1PR1, SAA1, SAA2, SACK1G, SAMD9, SAMHD1, SAMSN1, SASH3, SAT2, SBNO2, SCAMP5, SCARA5, SCNN1D, SDC4, SDS, SECTM1, SELL, SELP, SELPLG, SEMA6A, SEMA7A, SEPTIN9, SERPINB1, SERPINB2, SESN1, SETBP1, SFRP4, SGCA, SGK1, SGMS2, SGPL1, SGSH, SGSM1, SH2D4A, SH3BP1, SH3PXD2B, SHD, SHMT1, SHPK, SHTN1, SIGLEC1, SIPA1, SKIL, SLA, SLAMF1, SLAMF6, SLAMF7, SLAMF8, SLC11A2, SLC13A3, SLC13A5, SLC16A7, SLC1A2, SLC1A3, SLC20A1, SLC25A28, SLC25A33, SLC26A11, SLC26A2, SLC28A3, SLC2A1, SLC2A3, SLC2A4RG, SLC2A5, SLC2A6, SLC2A8, SLC36A1, SLC37A2, SLC38A12, SLC39A2, SLC39A8, SLC40A1, SLC43A3, SLC44A3, SLC46A1, SLC46A2, SLC46A3, SLC48A1, SLC49A3, SLC4A5, SLC6A6, SLC7A8, SLC8A1, SLCO2B1, SLCO4A1, SLFN11, SMC6, SMPD3, SMYD4, SNAP25, SNCAIP, SNN, SNX10, SNX11, SNX27, SNX29, SOCS1, SOCS3, SOD2, SORBS3, SP140L, SPATA25, SPG21, SPHK1, SPIRE2, SPRED1, SPRY2, SPRY4, SPSB1, SPTSSA, SPTY2D1, SREBF1, SST, ST6GALNAC2, STAR, STAT5A, STING1, STK17B, STOML3, STON2, STOX1, STX11, STX4, SUSD2, SUSD6, TAMALIN, TANK, TAP1, TATDN2, TBC1D1, TBC1D2, TBC1D22B, TBC1D2B, TBC1D8, TBC1D9, TCHHL1, TCP11L1, TDRD7, TENT5B, TET2, TET3, TFEC, TFPI2, TFRC, TGFBI, TGFBR2, TGFBR3, TGM1, TGM3, THBS2, TIAM1, TICAM1, TIFA, TIFAB, TIGD3, TIMD4, TIMP1, TIMP4, TINAGL1, TIPE1, TIRAP, TLE3, TLNRD1, TLR2, TLR5, TLR7, TM4SF1, TMEM106C, TMEM144, TMEM201, TMEM215, TMEM88, TNC, TNF, TNFAIP3, TNFAIP6, TNFAIP8, TNFRSF18, TNFSF13B, TNFSF15, TNFSF8, TNIP1, TOB1, TOMM40, TOP1, TOR1AIP2, TOX, TPCN1, TPGS1, TRAF1, TRANK1, TREM1, TREM2, TREML1, TREML2, TRERF1, TRIM36, TRIM38, TRIM8, TRIP10, TRPC6, TRPM2, TRPM6, TSFM, TSPAN13, TSPAN7, TTC39A, TTC39C, TTC7A, TTN, TUBB1, TXNL1, TXNRD1, TYK2, UAP1, UBA7, UBXN7, UGCG, UPB1, USP12, USP15, USP18, VAV3, VEPH1, VLDLR, VMAC, VNN1, VSIG4, VWCE, WDR7, WDR81, WDR86, WNT5A, WTAP, WWOX, XKR8, XYLT2, YPEL3, ZBP1, ZBTB10, ZBTB12, ZC3H12A, ZC3H12C, ZCWPW1, ZFYVE21, ZHX2, ZMIZ2, ZNF10, ZNF395, ZNF652, ZNFX1, ZSCAN10, ZSWIM1, ZSWIM4
Column: IAI.00385-17_zii999092314sd2.xlsx-G18-Unnamed_1
Caption: Supplemental material

Paper: PMC5820943
